Gene lists read by software from the paper's tables and supplementary files (Rummagene). Names were converted to human gene symbols, whatever the organism studied; row order is not kept.

Genes (10): ESRRB, GIPC3, GJB2, MYO6, MYO7A, OTOF, RDX, SLC26A4, TMC1, USH2A
Column: gim2017143a.nxml--Gene
Caption: In “positive” cases, causative variants were identified across nine different genes (Figure 4, **Table 1**)  Causative variants in “positive” Saudi hearing-loss probandsMYO6SLC26A4OTOFESRRBMYO7AUSH2AGIPC3TMC1RDXDFNB1

Genes (16): ADGRV1, ATP6V1B1, CDH23, ESRRB, GIPC3, GJB6, GSDME, LOXHD1, MYO6, MYO7A, OTOF, RDX, SLC26A4, TMC1, USH2A, WFS1
Column: gim2017143x1.xlsx-Table_S1-Gene_1
Caption: Click here for additional data file

Genes (14): BSND, CDH23, EYA4, GSDME, KCNQ4, MYH14, MYO15A, MYO7A, OTOF, PAX3, SLC26A4, STRC, WFS1, WHRN
Column: gim2017143x1.xlsx-Table_S1-Gene_2
Caption: Click here for additional data file

Genes (6): ADGRV1, CDH23, EYA4, OTOF, SLC26A4, WFS1
Column: gim2017143x1.xlsx-Table_S1-Gene_3
Caption: Click here for additional data file

Genes (24): ADGRV1, ATP6V1B1, BSND, CDH23, ESRRB, EYA4, GIPC3, GSDME, KCNQ4, LOXHD1, MYH14, MYO15A, MYO6, MYO7A, OTOF, PAX3, RDX, SLC26A4, STRC, TECTA, TMC1, USH2A, WFS1, WHRN
Column: gim2017143x1.xlsx-Table_S2-Gene
Caption: Click here for additional data file

Genes (29): ACTG1, ATP6V1B1, BSND, CACNA1D, CCDC50, CDH23, CEACAM16, CIB2, CLDN14, CLPP, COCH, COL11A2, DIABLO, GSDME, MYH9, MYO15A, MYO3A, MYO6, MYO7A, OTOA, OTOF, OTOG, OTOGL, P2RX2, PAX3, PCDH15, PJVK, POU3F4, WHRN
Column: gim2017143x1.xlsx-Table_S3-HEARING_LOSS
Caption: Click here for additional data file

Genes (37): ADGRV1, DIAPH1, EDN3, EDNRB, ESRRB, EYA1, EYA4, GIPC3, GJB2, GJB6, GPSM2, GRHL2, GRXCR1, HARS1, HARS2, HGF, HSD17B4, ILDR1, POU4F3, PRPS1, RDX, SERPINB6, SIX1, SLC26A4, SMPX, SOX10, STRC, SYNE4, TBC1D24, TECTA, TIMM8A, TMC1, TMIE, TMPRSS3, TSPEAR, USH1C, USH1G
Column: gim2017143x1.xlsx-Table_S3-HEARING_LOSS_1
Caption: Click here for additional data file

Genes (12): KARS1, KCNE1, KCNQ1, LARS2, LHFPL5, LOXHD1, MARVELD2, MITF, MSRB3, MYH14, USH2A, WFS1
Column: gim2017143x1.xlsx-Table_S3-HEARING_LOSS_2
Caption: Click here for additional data file

Paper: PMC5929117
